Paper: PMC12665252
Gene lists read by software from the paper's tables and supplementary files (Rummagene). Names were converted to human gene symbols, whatever the organism studied; row order is not kept.

Column: CTS-18-e70412-s001.xlsx-S6-Unnamed_6
Genes (36): APLP2, APOD, APOH, ATF6, CLEC9A, CTSD, DNAJC18, ETV2, F2, GTF2F2, HMGN1, HPX, HS3ST3B1, HSPA1A, IDS, KCNE5, KLKB1, LRP1B, MIF, MILR1, MYL6B, NCMAP, NET1, PRG2, PRG3, RAN, SERPINA3, SFRP1, SRRT, SSTR1, TARBP2, TF, TFRC, THBS1, TLL1, TMEM108

Column: CTS-18-e70412-s001.xlsx-S7-Unnamed_2
Genes (66): ADAT2, ADM2, ARL6, ASPH, BTC, C5, C7, C9, CABP2, CAMK2D, CRP, CUTC, DCLK3, EDEM2, EIF2A, ELAVL1, EPHA4, FCRL1, FOXO3, GBP2, GLRX2, GMFB, GNMT, GSTT2, IVD, KYNU, LRP4, LRPAP1, LTK, LXN, MARCO, NEGR1, NETO1, NMT1, NOTUM, NTM, NTNG1, OMD, OSMR, PAX4, POFUT3, PPM1G, PRG3, PROM1, PTGES2, RGMB, RLBP1, RNF8, ROBO1, ROBO2, ROR2, RRBP1, SCN3B, SCO1, SEZ6L, SMAD1, SPRN, THOP1, THY1, TIMM13, TMUB2, TNFAIP3, TRIB2, UBE3A, UNC5B, UPB1

Column: CTS-18-e70412-s001.xlsx-S7-Unnamed_6
Genes (126): A4GALT, ADAM30, ADAT2, ADM2, AKIRIN2, AOC2, APLP1, ARL6, ARPC1B, ART3, ASPH, ATP13A1, BCAR3, BTC, C1QTNF3, C3, C5, C7, C9, CABP2, CAMK2D, CDH15, CFB, CNTFR, COL10A1, CREBBP, CRP, CST7, CTSH, CUTC, DCLK3, DIAPH1, EDEM2, EDN1, EIF2A, ELAVL1, EPHA4, EPHB6, FAM110A, FAM171B, FCRL1, FCRL4, FDCSP, FOXO3, GALNT16, GBA1, GBP2, GDAP1L1, GLRX2, GM2A, GMFB, GNMT, GOLPH3L, GSTT2B, HAAO, HSD17B7, IL2RB, IVD, JAML, KYNU, LRP4, LRPAP1, LTA4H, LTK, LXN, MARCO, NCMAP, NEGR1, NETO1, NGFR, NMT1, NOTUM, NRXN3, NTM, NTNG1, NUDC, OMD, OSMR, PAX4, PLBD1, POFUT3, PRG2, PRG3, PROM1, PTGES2, RGMB, RLBP1, RNF8, ROBO1, ROBO2, ROR2, RPSA, RRBP1, SCN3B, SCO1, SEZ6L, SLITRK1, SLITRK5, SLITRK6, SMAD1, SNRPA1, SPP1, SPRN, SPTLC1, ST6GALNAC5, TGFBR3, THOP1, THY1, TIMM13, TMEM132D, TMEM52, TMUB2, TNFAIP3, TNFRSF4, TP53, TREML2, TRIB2, UBE3A, UGT1A1, UNC5B, UNC5D, UPB1, WFIKKN1, ZDHHC4, ZNF230, ZNF483

Column: CTS-18-e70412-s001.xlsx-S11-S11_Upstream_regulators_predicted_to_be_activated_by_the_analytes_impacted_by_mepolizumab_with_P-value_2_17E0-03
Genes (22): AGT, APP, CD28, CEBPB, E2F1, EGF, ERBB2, HIF1A, HNF1A, HNF4A, IFNG, IGF1, IL1B, IL6, KRAS, MYC, NFE2L2, PTEN, TGFB1, TNF, TP53, TP73

Column: CTS-18-e70412-s001.xlsx-S12-S12_Upstream_regulators_predicted_to_be_activated_by_the_analytes_impacted_by_reslizumab_with_P-value_4_39E-04
Genes (100): ADCYAP1, AGT, AHR, AKT1, APC, ARID1A, BMP7, BRAF, CCND1, CD40LG, CD44, CDKN1A, CEBPB, CNTF, CREB1, CREBBP, CSF1, CSF2, CTNNB1, DNMT1, E2F1, EGF, EGR2, EP300, EPAS1, EPO, ESR1, ESR2, ETS1, EZH2, FGF2, FOS, GATA2, GATA4, GCG, GDF2, GLI1, HGF, HNF4A, HTT, ID2, ID3, IFNG, IGF1R, IHH, IKBKB, IKZF1, IL17A, IL1B, IL2, IL4, ITGB1, KAT2A, KRAS, LEP, LMNA, MAPK14, MECP2, MEN1, MRTFA, MYC, MYCN, NOTCH1, NR3C1, NTRK1, NUPR1, OGA, OGT, OSM, PDX1, POU5F1, PPARGC1A, PPP2CA, PTEN, RELA, REST, RXRA, SMAD3, SMARCA4, SNCA, SORL1, SOX2, SP1, STAT1, STAT3, STK11, TFEB, TGFB1, TGFBR2, TK1, TLR3, TLR4, TNF, TP63, TP73, TWIST1, VEGFA, WNT3A, WNT5A, YY1
